Paper: PMC7891153
Source: Rummagene, which extracts columns of genes from supplementary tables. Genes are given as human symbols even where the study used another organism, and not in the table's order.

Column: 12935_2021_1821_MOESM1_ESM.docx-0-Ferroptosis-related_genes
Caption: 60 FRG were retrieved from previous published literatures and available in the Additional file **1**  Additional file 1: Table S1. Ferroptosis-related genes and their full names
Genes (60): FANCD2, TP53, ZEB1, AIFM2, CRYAB, GPX4, GLS2, ALOX15, CD44, TFRC, SLC1A5, IREB2, KEAP1, NQO1, FDFT1, ACO1, MT1G, CS, ACSL4, STEAP3, ALOX5, ATP5MC3, ALOX12, ACSF2, ABCC1, PHKG2, CBS, AKR1C2, NFE2L2, HMGCR, LPCAT3, SLC7A11, GSS, AKR1C3, SAT1, SQLE, HSBP1, PGD, NOX1, CHAC1, CARS1, HMOX1, GOT1, NCOA4, HSPB1, ACACA, PEBP1, G6PD, CISD1, PTGS2, GCLC, GCLM, FADS2, EMC2, RPL8, ACSL3, NFS1, DPP4, FTH1, AKR1C1

Column: 12935_2021_1821_MOESM2_ESM.xls-Table_S2-Unnamed_1
Caption: "gsva" R package [18]. The annotated gene set file is provided in Additional file **2**  Additional file 2: Table S2. The annotation of 16 immune cells and 13 functions in ssGSEA
Genes (28): CD4, PRF1, CMA1, BACH2, BTLA, CCL5, PDCD1, GPR146, VSIR, CD8A, CD1A, IDO1, B2M, CD83, CXCL10, CD2, ITM2C, CLEC4C, IFNG, CD40, DDX4, KLRC1, PMCH, IL12RB2, CCL16, HLA-E, EVI2B, CCL17

Column: 12935_2021_1821_MOESM2_ESM.xls-Table_S2-Unnamed_2
Caption: "gsva" R package [18]. The annotated gene set file is provided in Additional file **2**  Additional file 2: Table S2. The annotation of 16 immune cells and 13 functions in ssGSEA
Genes (26): IFIT1, TMPRSS6, TPO, CD274, BANK1, TBX21, MS4A2, CD68, LAMP3, CD1E, VSIR, CXCL13, HSD17B11, LAG3, KLRF1, CD38, SELP, CXCR3, CD58, GZMA, PLAT, CD19, LAIR2, HLA-A, CD226, CCL22

Column: 12935_2021_1821_MOESM2_ESM.xls-Table_S2-Unnamed_3
Caption: "gsva" R package [18]. The annotated gene set file is provided in Additional file **2**  Additional file 2: Table S2. The annotation of 16 immune cells and 13 functions in ssGSEA
Genes (23): CD160, LGALS9, CXCR5, BLK, CD70, SMAD2, TGFBR2, AHR, CD27, CTSC, CCND1, IFIT2, THEMIS2, TPSAB1, CLEC5A, CD209, HLA-C, GZMB, CTLA4, CCL1, KDM6B, CD8B, TAP1

Column: 12935_2021_1821_MOESM2_ESM.xls-Table_S2-Unnamed_4
Caption: "gsva" R package [18]. The annotated gene set file is provided in Additional file **2**  Additional file 2: Table S2. The annotation of 16 immune cells and 13 functions in ssGSEA
Genes (18): CXCR6, LGMN, GLYR1, IFIT3, IL3RA, TNFRSF9, CCL13, CD244, CYBB, BTLA, LAPTM4B, CXCL2, STAT4, CXCL10, CD28, ICOSLG, PDCD1LG2, MEGF9

Column: 12935_2021_1821_MOESM2_ESM.xls-Table_S2-Unnamed_5
Caption: "gsva" R package [18]. The annotated gene set file is provided in Additional file **2**  Additional file 2: Table S2. The annotation of 16 immune cells and 13 functions in ssGSEA
Genes (16): FUCA1, CD274, MNDA, CXCL13, GATA3, SLAMF1, ICOS, PLAUR, HLA-DQB1, CCL14, IRF7, TFRC, CD40LG, CD38, NECTIN3, CD79A

Column: 12935_2021_1821_MOESM2_ESM.xls-Table_S2-Unnamed_6
Caption: "gsva" R package [18]. The annotated gene set file is provided in Additional file **2**  Additional file 2: Table S2. The annotation of 16 immune cells and 13 functions in ssGSEA
Genes (17): TNFSF14, AIM2, ICOS, ISG20, IRF8, NLRP12, RNF145, GPNMB, CD80, CTLA4, F5, CXCL9, TGFBR3, IL26, HLA-DQB2, IL12RB2, CD79B

Column: 12935_2021_1821_MOESM2_ESM.xls-Table_S2-Unnamed_7
Caption: "gsva" R package [18]. The annotated gene set file is provided in Additional file **2**  Additional file 2: Table S2. The annotation of 16 immune cells and 13 functions in ssGSEA
Genes (16): HS3ST2, SLAMF1, LTA, IL11RA, PADI4, FCRL1, PDCD1LG2, NETO2, TNFSF15, MX1, LILRA4, GNLY, MMP7, HAVCR2, HLA-DQA2, TIGIT

Column: 12935_2021_1821_MOESM2_ESM.xls-Table_S2-Unnamed_8
Caption: "gsva" R package [18]. The annotated gene set file is provided in Additional file **2**  Additional file 2: Table S2. The annotation of 16 immune cells and 13 functions in ssGSEA
Genes (16): LGMN, ICAM1, TIGIT, LAG3, CCL11, TNFSF18, TNFRSF18, CSF2, FCRL3, MX2, KLRD1, PHEX, GZMB, HLA-DQA1, SELL, ADAT2

Column: 12935_2021_1821_MOESM2_ESM.xls-Table_S2-Unnamed_9
Caption: "gsva" R package [18]. The annotated gene set file is provided in Additional file **2**  Additional file 2: Table S2. The annotation of 16 immune cells and 13 functions in ssGSEA
Genes (15): MMP9, HLA-A, TRANK1, LAIR1, RSAD2, CD70, PLD4, IRF4, TNFRSF25, TNFSF4, IL4I1, MX2, HVCN1, CHST2, IFNG

Column: 12935_2021_1821_MOESM2_ESM.xls-Table_S2-Unnamed_10
Caption: "gsva" R package [18]. The annotated gene set file is provided in Additional file **2**  Additional file 2: Table S2. The annotation of 16 immune cells and 13 functions in ssGSEA
Genes (14): TIGIT, IL33, TNFSF10, TM4SF19, HLA-DMA, TNFSF8, RALGPS2, TNFRSF4, PRKCQ, PTCRA, TNFSF9, IL12A, CXCL9, CTLA4

Column: 12935_2021_1821_MOESM2_ESM.xls-Table_S2-Unnamed_11
Caption: "gsva" R package [18]. The annotated gene set file is provided in Additional file **2**  Additional file 2: Table S2. The annotation of 16 immune cells and 13 functions in ssGSEA
Genes (9): TNFSF9, ANXA1, NFE2L3, IL12B, CXCL12, FCRL5, HLA-DOB, ICOSLG, TNFRSF8

Column: 12935_2021_1821_MOESM2_ESM.xls-Table_S2-Unnamed_12
Caption: "gsva" R package [18]. The annotated gene set file is provided in Additional file **2**  Additional file 2: Table S2. The annotation of 16 immune cells and 13 functions in ssGSEA
Genes (8): SIRPG, KIR3DL1, HLA-DRB1, TNFRSF9, CXCL10, TLR2, IRF1, LIMA1

Column: 12935_2021_1821_MOESM2_ESM.xls-Table_S2-Unnamed_13
Caption: "gsva" R package [18]. The annotated gene set file is provided in Additional file **2**  Additional file 2: Table S2. The annotation of 16 immune cells and 13 functions in ssGSEA
Genes (8): PLA2G2D, PRF1, CD86, IL1R2, TNFSF14, LPXN, BMPER, HFE

Column: 12935_2021_1821_MOESM2_ESM.xls-Table_S2-Unnamed_14
Caption: "gsva" R package [18]. The annotated gene set file is provided in Additional file **2**  Additional file 2: Table S2. The annotation of 16 immune cells and 13 functions in ssGSEA
Genes (7): HLA-B, BMP8A, IL2RG, ITGA2, ICOS, STAT1, PDCD1

Column: 12935_2021_1821_MOESM2_ESM.xls-Table_S2-Unnamed_15
Caption: "gsva" R package [18]. The annotated gene set file is provided in Additional file **2**  Additional file 2: Table S2. The annotation of 16 immune cells and 13 functions in ssGSEA
Genes (7): LAIR1, CXCL11, CCL5, HLA-DRB5, HSDL2, MX1, TBX21

Column: 12935_2021_1821_MOESM2_ESM.xls-Table_S2-Unnamed_16
Caption: "gsva" R package [18]. The annotated gene set file is provided in Additional file **2**  Additional file 2: Table S2. The annotation of 16 immune cells and 13 functions in ssGSEA
Genes (6): LCK, HTATIP2, HLA-DOA, HMOX1, TNFRSF8, IL21R

Column: 12935_2021_1821_MOESM2_ESM.xls-Table_S2-Unnamed_17
Caption: "gsva" R package [18]. The annotated gene set file is provided in Additional file **2**  Additional file 2: Table S2. The annotation of 16 immune cells and 13 functions in ssGSEA
Genes (6): IL17B, FKBP1A, HLA-DPB1, TRAF3IP3, TNFSF15, CD276

Column: 12935_2021_1821_MOESM2_ESM.xls-Table_S2-Unnamed_18
Caption: "gsva" R package [18]. The annotated gene set file is provided in Additional file **2**  Additional file 2: Table S2. The annotation of 16 immune cells and 13 functions in ssGSEA
Genes (6): TIGIT, HLA-DRA, TNFRSF14, CD86, TNFRSF9, TIRAP

Column: 12935_2021_1821_MOESM2_ESM.xls-Table_S2-Unnamed_19
Caption: "gsva" R package [18]. The annotated gene set file is provided in Additional file **2**  Additional file 2: Table S2. The annotation of 16 immune cells and 13 functions in ssGSEA
Genes (5): IDO2, CCR8, ILF2, IL33, MAL

Column: 12935_2021_1821_MOESM2_ESM.xls-Table_S2-Unnamed_20
Caption: "gsva" R package [18]. The annotated gene set file is provided in Additional file **2**  Additional file 2: Table S2. The annotation of 16 immune cells and 13 functions in ssGSEA
Genes (5): LTA, CD276, LILRB1, PTGES, CX3CR1

Column: 12935_2021_1821_MOESM2_ESM.xls-Table_S2-Unnamed_21
Caption: "gsva" R package [18]. The annotated gene set file is provided in Additional file **2**  Additional file 2: Table S2. The annotation of 16 immune cells and 13 functions in ssGSEA
Genes (6): HLA-F, SLC35F2, CD40, TNFRSF12A, DOK2, CCR8

Column: 12935_2021_1821_MOESM2_ESM.xls-Table_S2-Unnamed_22
Caption: "gsva" R package [18]. The annotated gene set file is provided in Additional file **2**  Additional file 2: Table S2. The annotation of 16 immune cells and 13 functions in ssGSEA
Genes (6): TNFRSF4, TNFSF12, IL21R, CD6, SCARB1, HLA-G

Column: 12935_2021_1821_MOESM2_ESM.xls-Table_S2-Unnamed_23
Caption: "gsva" R package [18]. The annotated gene set file is provided in Additional file **2**  Additional file 2: Table S2. The annotation of 16 immune cells and 13 functions in ssGSEA
Genes (6): HLA-DMB, CSF3, TNFSF14, AHCYL1, CD14, PAG1

Column: 12935_2021_1821_MOESM2_ESM.xls-Table_S2-Unnamed_24
Caption: "gsva" R package [18]. The annotated gene set file is provided in Additional file **2**  Additional file 2: Table S2. The annotation of 16 immune cells and 13 functions in ssGSEA
Genes (6): LAX1, SOCS2, HHLA2, BLNK, TNFSF4, HLA-DPA1

Column: 12935_2021_1821_MOESM2_ESM.xls-Table_S2-Unnamed_25
Caption: "gsva" R package [18]. The annotated gene set file is provided in Additional file **2**  Additional file 2: Table S2. The annotation of 16 immune cells and 13 functions in ssGSEA
Genes (5): CD244, BMP3, IFIT3, ETV7, PLEK

Column: 12935_2021_1821_MOESM2_ESM.xls-Table_S2-Unnamed_26
Caption: "gsva" R package [18]. The annotated gene set file is provided in Additional file **2**  Additional file 2: Table S2. The annotation of 16 immune cells and 13 functions in ssGSEA
Genes (5): CD274, CX3CL1, BCL2L1, RETNLB, PIK3CD

Column: 12935_2021_1821_MOESM2_ESM.xls-Table_S2-Unnamed_27
Caption: "gsva" R package [18]. The annotated gene set file is provided in Additional file **2**  Additional file 2: Table S2. The annotation of 16 immune cells and 13 functions in ssGSEA
Genes (5): IFIT2, BMP5, RRAGB, HAVCR2, SLAMF1

Column: 12935_2021_1821_MOESM2_ESM.xls-Table_S2-Unnamed_28
Caption: "gsva" R package [18]. The annotated gene set file is provided in Additional file **2**  Additional file 2: Table S2. The annotation of 16 immune cells and 13 functions in ssGSEA
Genes (5): CXCR2, ISG15, CD27, XCL1, ACSL4

Column: 12935_2021_1821_MOESM2_ESM.xls-Table_S2-Unnamed_29
Caption: "gsva" R package [18]. The annotated gene set file is provided in Additional file **2**  Additional file 2: Table S2. The annotation of 16 immune cells and 13 functions in ssGSEA
Genes (5): OAS2, CHRNA6, BTLA, TNFRSF10D, GPR171

Column: 12935_2021_1821_MOESM2_ESM.xls-Table_S2-Unnamed_30
Caption: "gsva" R package [18]. The annotated gene set file is provided in Additional file **2**  Additional file 2: Table S2. The annotation of 16 immune cells and 13 functions in ssGSEA
Genes (5): BMP2, REL, LGALS9, BATF, XCL2

Column: 12935_2021_1821_MOESM2_ESM.xls-Table_S2-Unnamed_31
Caption: "gsva" R package [18]. The annotated gene set file is provided in Additional file **2**  Additional file 2: Table S2. The annotation of 16 immune cells and 13 functions in ssGSEA
Genes (5): OAS3, LAX1, TMIGD2, CXCL14, TBX21

Column: 12935_2021_1821_MOESM2_ESM.xls-Table_S2-Unnamed_32
Caption: "gsva" R package [18]. The annotated gene set file is provided in Additional file **2**  Additional file 2: Table S2. The annotation of 16 immune cells and 13 functions in ssGSEA
Genes (5): CD28, CD2, CD44, CCL28, ADPRH

Column: 12935_2021_1821_MOESM2_ESM.xls-Table_S2-Unnamed_33
Caption: "gsva" R package [18]. The annotated gene set file is provided in Additional file **2**  Additional file 2: Table S2. The annotation of 16 immune cells and 13 functions in ssGSEA
Genes (5): PPARG, CXCL3, TNFRSF4, CD53, CD48

Column: 12935_2021_1821_MOESM2_ESM.xls-Table_S2-Unnamed_34
Caption: "gsva" R package [18]. The annotated gene set file is provided in Additional file **2**  Additional file 2: Table S2. The annotation of 16 immune cells and 13 functions in ssGSEA
Genes (5): TNFRSF25, ANKRD10, BST2, BMP6, KLHL6

Column: 12935_2021_1821_MOESM2_ESM.xls-Table_S2-Unnamed_35
Caption: "gsva" R package [18]. The annotated gene set file is provided in Additional file **2**  Additional file 2: Table S2. The annotation of 16 immune cells and 13 functions in ssGSEA
Genes (5): SLAMF6, CD40LG, CCL21, CD274, OAS1

Column: 12935_2021_1821_MOESM2_ESM.xls-Table_S2-Unnamed_36
Caption: "gsva" R package [18]. The annotated gene set file is provided in Additional file **2**  Additional file 2: Table S2. The annotation of 16 immune cells and 13 functions in ssGSEA
Genes (5): NOX1, ADORA2A, CASP1, CXCL9, CD40

Column: 12935_2021_1821_MOESM2_ESM.xls-Table_S2-Unnamed_37
Caption: "gsva" R package [18]. The annotated gene set file is provided in Additional file **2**  Additional file 2: Table S2. The annotation of 16 immune cells and 13 functions in ssGSEA
Genes (5): LY75, PLA2G2A, VTCN1, SIT1, CCL23

Column: 12935_2021_1821_MOESM2_ESM.xls-Table_S2-Unnamed_38
Caption: "gsva" R package [18]. The annotated gene set file is provided in Additional file **2**  Additional file 2: Table S2. The annotation of 16 immune cells and 13 functions in ssGSEA
Genes (5): CD160, IFIT1, TNFRSF4, IL6, NPTN

Column: 12935_2021_1821_MOESM2_ESM.xls-Table_S2-Unnamed_39
Caption: "gsva" R package [18]. The annotated gene set file is provided in Additional file **2**  Additional file 2: Table S2. The annotation of 16 immune cells and 13 functions in ssGSEA
Genes (5): CD44, IFITM3, CD79A, TNFRSF18, SSTR3

Column: 12935_2021_1821_MOESM2_ESM.xls-Table_S2-Unnamed_40
Caption: "gsva" R package [18]. The annotated gene set file is provided in Additional file **2**  Additional file 2: Table S2. The annotation of 16 immune cells and 13 functions in ssGSEA
Genes (5): IL17RD, IL1RN, CD247, TNFSF18, GRSF1

Column: 12935_2021_Article_1821.nxml--Gene
Caption: 28 significantly different ferroptosis-related genes between normal and EAC samples. Among these, four FRG (AKR**1**)  significantly different FRG expression levels in EAC and normal tissueACSL4AIFM2AKR1C1AKR1C2ALOX5CARS1DPP4EMC2FANCD2FDFT1G6PDGCLMGSSHSBP1HSPB1MT1GNFE2L2NFS1NOX1PHKG2PTGS2RPL8SAT1SLC1A5SLC7A11SQLETFRCTP53
Genes (28): TP53, G6PD, FDFT1, NFS1, NFE2L2, HSPB1, FANCD2, MT1G, TFRC, CARS1, SLC7A11, GSS, AKR1C1, EMC2, PHKG2, ACSL4, SQLE, SAT1, DPP4, AKR1C2, NOX1, ALOX5, PTGS2, HSBP1, GCLM, SLC1A5, RPL8, AIFM2

Column: 12935_2021_1821_MOESM6_ESM.xlsx-Sample_Setup-Unnamed_6; 12935_2021_1821_MOESM6_ESM.xlsx-Amplification_Data-Unnamed_2; 12935_2021_1821_MOESM6_ESM.xlsx-Results-Unnamed_4
Caption: specimens. The details of the five genes were visualized in Fig. 9a–e (Additional file **6**)  Additional file 6. Raw data of PCR results in EAC patients
Genes (10): AKR1C2, NOX1, AKR1C1, MT1G, PTGS2, SLC1A5, ALOX5, FANCD2, SLC7A11, TFRC
